Source: Rummagene, which extracts columns of genes from supplementary tables. Genes are given as human symbols even where the study used another organism, and not in the table's order.

Genes (6): IL10 IL18 IL1B IL2 IL6 TGFB1
Column: v1.xml-Table_1-Gene

Genes (16): IL10 IL12A IL12B IL13 IL17A IL17F IL18 IL2 IL21 IL22 IL23A IL4 IL5 IL6 TGFB1 TNF
Column: v1.xml-Table_2-Th1; v1.xml-Table_4-Unnamed_0

Paper: PMC4151164
